Paper: PMC7851423 (part 3 of 4)
Source: Rummagene, which extracts columns of genes from supplementary tables. Genes are given as human symbols even where the study used another organism, and not in the table's order.

Column: mmc5.xlsx-LumA-Unnamed_1
Genes (2195): AAGAB, AAK1, AAMP, AASS, ABCA9, ABCC9, ABCF3, ABHD11, ABHD15, ABHD2, ABI1, ABI2, ABL2, ABRACL, ACAA1, ACADSB, ACADVL, ACAP2, ACBD5, ACIN1, ACO2, ACOT2, ACOX1, ACSL3, ACTB, ACTG1, ACTN1, ACTN4, ACTR10, ACTR3, ADAM17, ADAM9, ADAR, ADAT1, ADIPOR1, ADK, ADRA1A, ADRM1, AEBP2, AFF1, AFF3, AFG2A, AGTRAP, AHCY, AHI1, AHNAK, AHR, AIFM1, AK2, AK3, AK4, AKAP5, AKAP9, AKIP1, AKIRIN1, ALDOA, AMD1, AMFR, ANAPC11, ANAPC16, ANAPC5, ANKRD12, ANKRD16, ANKRD36B, ANKRD40, ANP32A, ANXA2, ANXA7, AOPEP, AP1G1, AP1G2, AP1S3, AP2B1, AP2M1, AP2S1, AP3M1, AP3S1, AP4E1, AP4S1, APEX1, API5, APLP2, APMAP, APOBEC3A, APOBEC3F, APOD, APOL2, APOL6, APPL1, APRT, AQP6, ARCN1, AREG, ARF1, ARF4, ARF5, ARF6, ARFGAP3, ARFIP2, ARGLU1, ARHGAP1, ARHGAP26, ARHGDIA, ARHGDIB, ARID1B, ARID4B, ARID5B, ARL1, ARL17A, ARL2, ARL6IP1, ARL6IP5, ARL8B, ARMC9, ARMCX3, ARPC1A, ARPC1B, ARPC2, ARPC3, ARPC4, ARPC5, ARPP19, ASAH1, ASB6, ASH1L, ATCAY, ATF3, ATF4, ATF6, ATF7, ATG12, ATG14, ATM, ATOX1, ATP1A1, ATP1B1, ATP1B4, ATP5F1A, ATP5F1B, ATP5F1C, ATP5F1E, ATP5IF1, ATP5MC1, ATP5MC3, ATP5ME, ATP5MG, ATP5MJ, ATP5MK, ATP5PF, ATP5PO, ATP6AP1, ATP6AP2, ATP6V0A2, ATP6V0B, ATP6V0C, ATP6V0D1, ATP6V0E1, ATP6V1A, ATP6V1D, ATP6V1E1, ATP6V1F, ATP6V1G1, ATP8B1, ATRAID, ATRX, ATXN10, ATXN3, ATXN7, AUTS2, AXL, AZGP1, AZIN1, B2M, B3GALNT2, B4GALT1, BAG1, BANF1, BAZ2B, BBS5, BBX, BCAP31, BCAS2, BCCIP, BCKDHA, BCKDHB, BCL6, BCLAF1, BDP1, BECN1, BEX4, BHLHE40, BLOC1S2, BLOC1S6, BLVRB, BLZF1, BMS1, BNIP3L, BOLA2, BPNT1, BPNT2, BPTF, BRD2, BRD3, BRIP1, BRK1, BSCL2, BSDC1, BSG, BTF3, BTF3L4, BTG1, BTG2, BUB3, BUD31, BZW1, C11orf58, C12orf57, C14orf119, C17orf75, C18orf32, C19orf53, C1QBP, C1RL, C1orf174, C1orf198, C1orf21, C1orf210, C1orf56, C2orf68, C4A, C4B, C4B_2, C5orf15, C5orf24, C6orf62, C8orf33, C9orf78, CACUL1, CACYBP, CALCOCO2, CALM1, CALM2, CALR, CALU, CAMLG, CAMTA1, CANX, CAP1, CAPRIN1, CAPZA2, CAPZB, CARD8, CASC3, CASP2, CASP6, CASP8, CAST, CBFA2T2, CBX3, CBX5, CCAR1, CCBE1, CCDC124, CCDC125, CCDC47, CCL22, CCN1, CCNC, CCND1, CCNDBP1, CCNI, CCNL1, CCNL2, CCR6, CCSER2, CCT2, CCT4, CCT5, CCT6A, CCT7, CCT8, CD164, CD44, CD46, CD47, CD59, CD63, CD68, CD82, CD84, CD9, CDC123, CDC37, CDC40, CDC42, CDC50A, CDCP1, CDH1, CDK2AP2, CDK5RAP3, CDKAL1, CDS2, CDV3, CEBPZ, CELF1, CEP104, CEP20, CEP68, CERS2, CFAP263, CFAP298, CFB, CFL1, CFLAR, CHCHD2, CHD1, CHD2, CHD6, CHD7, CHM, CHMP1B, CHMP2A, CHMP2B, CHMP3, CHP1, CHST6, CHTOP, CIAO1, CIAO2A, CIAO2B, CIAPIN1, CIB1, CIRBP, CIRSR, CLDN3, CLDN4, CLIC1, CLIC4, CLINT1, CLIP1, CLK1, CLMN, CLN3, CLN8, CLNS1A, CLSPN, CLTA, CLTC, CLU, CMTM6, CNBP, CNDP2, CNN3, CNNM3, CNOT1, CNOT7, CNPY2, COA1, COLGALT1, COMMD1, COMMD2, COMMD3, COMMD6, COMMD9, COPA, COPB1, COPB2, COPE, COPG1, COPS5, COPS6, COPZ1, COQ10B, CORO2A, COX14, COX16, COX18, COX20, COX4I1, COX5A, COX5B, COX6A1, COX6B1, COX7A2, COX7A2L, COX7B, COX7C, COX8A, COXFA4, CPEB4, CPNE1, CPSF2, CPSF6, CREB1, CREB3L4, CRIM1, CRIPT, CRK, CRKL, CRLF3, CRX, CRY1, CS, CSAD, CSDE1, CSNK1A1, CSNK1G1, CSNK2B, CSRP1, CST3, CTBP1, CTNNA1, CTNNB1, CTNND1, CTSB, CTTN, CUTA, CWC15, CWC25, CXADR, CXorf38, CYB561, CYB5A, CYB5D2, CYB5R3, CYC1, CYCS, CYP4V2, CYP51A1, CYTH2, DAAM1, DAD1, DAND5, DAP, DAP3, DARS1, DAZAP2, DBI, DBT, DCAF10, DCAF11, DCAF13, DCAF16, DCAF7, DCAF8, DCAKD, DCP1A, DCTN5, DCTPP1, DCUN1D1, DCXR, DDA1, DDB1, DDIT3, DDOST, DDX1, DDX17, DDX18, DDX21, DDX24, DDX27, DDX3X, DDX46, DDX47, DDX5, DDX51, DDX6, DECR1, DEDD, DENND6A, DENR, DERL1, DERL2, DESI1, DFFA, DGUOK, DHCR24, DHTKD1, DHX30, DHX9, DIABLO, DIPK2B, DIS3, DLD, DLG5, DMC1, DNAAF10, DNAJA1, DNAJA2, DNAJB1, DNAJB11, DNAJB14, DNAJB6, DNAJB9, DNAJC10, DNAJC19, DNAJC22, DNAJC3, DNAJC8, DNAL1, DNM1L, DNTTIP2, DPP9, DPY19L4, DPY30, DPYSL5, DRG1, DSG2, DSG3, DSP, DST, DSTN, DSTYK, DTD2, DTX3L, DUSP1, DUSP10, DYNC1H1, DYNC1I2, DYNC1LI2, DYNLL1, DYNLT1, EAF1, EAPP, EBNA1BP2, ECE1, ECH1, ECHDC2, ECT2, EDEM1, EDF1, EEF1A1, EEF1B2, EEF1D, EEF1G, EEF2, EEF2K, EFCAB14, EFHD1, EFNA1, EGR1, EHF, EIF1, EIF1AD, EIF1AX, EIF2A, EIF2S1, EIF2S2, EIF2S3, EIF3A, EIF3C, EIF3D, EIF3E, EIF3G, EIF3H, EIF3I, EIF3K, EIF3L, EIF3M, EIF4A1, EIF4A2, EIF4B, EIF4E2, EIF4EBP1, EIF4EBP2, EIF4G1, EIF4G2, EIF5, EIF5A, EIF5AL1, EIF5B, EIF6, ELF1, ELF3, ELL2, ELOVL1, ELOVL5, ELP2, EMC4, EMC7, EMD, EMP2, ENAH, ENPP1, ENSA, ENTPD4, ENY2, EPB41, EPB41L5, EPCAM, EPCIP, ERBB2, ERCC1, ERCC4, ERGIC2, ERGIC3, ERH, ERLEC1, ERP29, ERP44, ESYT2, ETF1, ETFA, ETNK1, ETV6, EXD1, EXOSC6, EYA3, EZR, F3, FAM117B, FAM177A1, FAM204A, FAM32A, FAM76A, FANCD2, FARSB, FASN, FAU, FBLIM1, FBXL18, FBXL20, FBXL5, FBXO27, FBXO45, FCF1, FDFT1, FDPS, FGF5, FHL2, FKBP14, FKBP1A, FKBP2, FKBP3, FKBP4, FKBP5, FKBP9, FLAD1, FLCN, FLNB, FLOT1, FMN1, FNBP4, FNIP1, FOS, FOSB, FOXJ3, FOXO3, FOXP1, FOXRED2, FTH1, FTL, FTO, FUBP1, FUS, FXYD3, FYRD1, FYTTD1, FZD3, FZD4, G3BP1, G3BP2, GABARAP, GABARAPL2, GADD45B, GALNT6, GANAB, GAPDH, GARRE1, GATA3, GATAD1, GATD3, GCC2, GDE1, GDI2, GEMIN8, GET3, GFOD2, GFUS, GGCT, GGNBP2, GGPS1, GGT6, GHITM, GIGYF1, GIGYF2, GJC1, GK5, GLO1, GLTP, GLUL, GNAI3, GNAS, GNE, GNG4, GNG5, GNL3, GNL3L, GNPNAT1, GNPTAB, GOLGA2, GOLGA3, GOLGA4, GOLGA7, GOLGA8A, GOLGA8B, GOLGB1, GOLM2, GORASP2, GOSR1, GOT2, GPAA1, GPBP1, GPI, GPLD1, GPR108, GPR155, GPR82, GPX1, GPX4, GRB2, GRHL2, GRIPAP1, GRSF1, GSDMA, GSN, GSPT1, GTF2A2, GTF2H2C, GTF2H3, GTF2H5, GTF2I, GTF3A, GTF3C6, GTPBP10, GTPBP3, GTPBP4, GUK1, H1-0, H2AC18, H2AC19, H2AJ, H2AZ1, H2AZ2, H3-3A, H3-3B, H3-5, HAT1, HAUS3, HBP1, HBS1L, HCAR1, HDAC2, HDLBP, HELZ, HERC4, HERPUD1, HES1, HEXIM1, HGS, HIF1A, HIGD1A, HINT3, HIP1, HIPK1, HIPK3, HK1, HM13, HMG20B, HMGB1, HMGCS1, HMGN1, HMGN2, HNRNPA0, HNRNPA1, HNRNPA2B1, HNRNPA3, HNRNPC, HNRNPD, HNRNPDL, HNRNPF, HNRNPH1, HNRNPH2, HNRNPH3, HNRNPK, HNRNPL, HNRNPM, HNRNPR, HNRNPU, HNRNPUL1, HOOK2, HP1BP3, HSBP1, HSP90AA1, HSP90AB1, HSP90B1, HSPA14, HSPA1A, HSPA1B, HSPA5, HSPA8, HSPA9, HSPB1, HSPD1, HSPE1, HSPH1, HUWE1, HYCC2, HYOU1, HYPK, IARS1, ICA1, IDH1, IDH2, IDH3B, IDI1, IDS, IER2, IER3IP1, IFITM3, IFNGR1, IFNGR2, IFNLR1, IFRD1, IFT54, IFT57, IGF1R, IKZF3, IL10, IL17RD, IL6ST, ILF2, ILF3, IMPDH2, ING5, INIP, INSR, IP6K2, IPO9, IQGAP1, IRF1, IRF2BPL, IRF6, ISCU, ISOC1, IST1, ITFG1, ITGB1, ITM2B, ITPK1, IVNS1ABP, JAK1, JAK3, JMJD1C, JMJD6, JOSD1, JUN, JUNB, JUND, JUP, KAT6B, KCMF1, KCNJ11, KCNJ5, KCTD20, KDELR1, KDELR2, KIAA0319L, KIAA1143, KIAA1217, KIF16B, KIF1B, KIF1C, KIF22, KIF5B, KIN, KLF10, KLF6, KLHDC2, KLHL24, KLHL28, KLRD1, KMT2A, KMT2C, KMT2E, KNOP1, KPNB1, KRAS, KRT18, KRT8, KRTCAP2, KTN1, KXD1, LAIR1, LAMTOR1, LAMTOR4, LAPTM4A, LARP4B, LARP7, LARS1, LASP1NB, LDHA, LDHB, LDLR, LEPR, LEPROT, LETM1, LGALS3, LGMN, LILRB3, LIMS1, LIN28A, LIN52, LIN7C, LITAF, LLPH, LMAN1, LMAN2, LMNA, LPCAT2, LPCAT3, LPIN3, LPP, LRATD2, LRP2, LRPPRC, LRRC27, LRRC47, LRRC58, LRRC59, LRRFIP1, LRRN4CL, LRTOMT, LSG1, LSM1, LSM3, LSM5, LTAP1, LUC7L2, LUC7L3, LYPLA1, LYRM7, LYZ, M6PR, MAB21L3, MACC1, MACF1, MACROH2A1, MAFF, MAGED1, MAGED2, MAGT1, MAK, MAP1LC3B, MAP1LC3B2, MAP3K1, MAP3K13, MAP4, MAP7D3, MAPK13, MAPK1IP1L, MAPRE1, MARCHF6, MARCHF7, MARCKS, MARCKSL1, MARVELD3, MAT2A, MAT2B, MATR3, MAVS, MAX, MBNL2, MBOAT1, MBOAT2, MBTPS1, MCCC2, MCFD2, MCL1, MCTS1, MCUR1, MDH1, MDH2, MDM2, MDM4, ME2, MEAF6, MED18, MED29, MEFV, MESD, METTL21A, METTL2A, METTL2B, MFSD11, MGAT4A, MGP, MGST1, MGST3, MICAL3, MICOS10, MICOS13, MIDEAS, MIEN1, MIER1, MIF, MKLN1, MKNK2, MLEC, MLF2, MLLT6, MLPH, MMADHC, MMS22L, MOB1A, MOB1B, MOB3A, MOB4, MOCS3, MOG, MON2, MORF4L1, MORF4L2, MPC2, MPHOSPH6, MPHOSPH8, MPRIP, MPV17, MPZL1, MR1, MREG, MRI1, MRO, MRPL13, MRPL14, MRPL18, MRPL20, MRPL21, MRPL22, MRPL24, MRPL3, MRPL30, MRPL36, MRPL41, MRPL42, MRPL44, MRPL49, MRPL51, MRPL55, MRPS10, MRPS15, MRPS16, MRPS21, MRPS26, MRPS34, MRPS35, MSH3, MSMO1, MT2A, MTCH2, MTDH, MTF1, MTFMT, MTG2, MTHFD2, MTMR12, MTMR9, MTPAP, MTRFR, MTX3, MYADM, MYBPC1, MYC, MYH9, MYL12A, MYL12B, MYL6, MYLK3, MYO10, MYO6, MYOF, N4BP2L2, NAA20, NAA38, NAA50, NACA, NAMPT, NANS, NAP1L1, NAP1L4, NAPA, NARS1, NASP, NBN, NBPF1, NCBP1, NCBP2, NCOA4, NCOR1, NDFIP1, NDUFA1, NDUFA10, NDUFA11, NDUFA12, NDUFA13, NDUFA2, NDUFA5, NDUFA6, NDUFA7, NDUFAB1, NDUFAF3, NDUFAF7, NDUFB2, NDUFB3, NDUFB4, NDUFB5, NDUFB6, NDUFB7, NDUFB8, NDUFB9, NDUFC1, NDUFS2, NDUFS6, NDUFS7, NDUFS8, NDUFV1, NEDD4L, NEDD8, NEK5, NELFCD, NF2, NFAT5, NFATC3, NFE2L2, NFIA, NFIB, NFIC, NFKBIA, NFKBIB, NFX1, NGRN, NHERF1, NHP2, NICN1, NIPBL, NKTR, NLRP12, NME1, NME2, NME6, NMT2, NOL12, NOL7, NOLC1, NOM1, NONO, NOP10, NOP56, NOP58, NOTCH2, NPC2, NPEPPS, NPIPB5, NPM1, NPTN, NR4A1, NR6A1, NRIP3, NSL1, NSMCE1, NT5C2, NT5DC3, NUAK2, NUBP2, NUBPL, NUCB2, NUCKS1, NUCLEOLIN, NUDC, NUDT19, NUDT4B, NUFIP2, NUGGC, NUP43, NUP50, NUP62, NUP98, NUTF2, NXN, NXPE3, NYAP2, OAZ1, OCIAD1, OFD1, OGFOD1, OGT, OLA1, OPA3, OPHN1, OR7D2, ORAI2, ORC4, ORC6, ORMDL1, OSBPL1A, OSBPL2, OSBPL8, OSBPL9, OSER1, OSMR, OST4, OSTC, OTUD3, P4HB, PA2G4, PABIR3, PABPC1, PACSIN2, PAFAH1B2, PAICS, PAIP1, PAIP2, PAN3, PAPOLA, PARD6B, PARK7, PCBP1, PCBP2, PCDH11Y, PCGF5, PCM1, PCMT1, PCMTD1, PCMTD2, PCNP, PDAP1, PDCD10, PDCD4, PDCD6, PDCD6IP, PDE12, PDE4C, PDE6A, PDHA1, PDIA3, PDIA4, PDIA6, PDK3, PDLIM1, PDLIM5, PDP2, PDXDC1, PEA15, PEF1, PER2, PERP, PET100, PEX2, PFDN2, PFDN5, PFN1, PGAM1, PGAM5, PGCKA1, PGGT1B, PGK1, PGM2L1, PGRMC1, PHACTR4, PHAX, PHB1, PHB2, PHC3, PHF20, PHIP, PHKG2, PHPT1, PIAS3, PIGR, PIGT, PIGY, PIK3C2A, PIN1, PIP4K2A, PISD, PITPNB, PIWIL2, PKM, PKP4, PLAAT3, PLD3, PLEKHA2, PLEKHA5, PLEKHG2, PLEKHM3, PLK2, PNISR, PNKD, PNMA2, PNN, PNO1, PNPLA8, PNPO, PNPT1, PNRC2, POGLUT3, POGZ, POLD4, POLH, POLR1G, POLR2A, POLR2E, POLR2F, POLR2G, POLR2I, POLR2J, POLR2J3, POLR2K, POLR3E, POM121, POMP, POU5F1, PPA1, PPCS, PPFIBP1, PPHLN1, PPIA, PPID, PPIE, PPIG, PPM1K, PPME1, PPP1CA, PPP1CB, PPP1R11, PPP1R12A, PPP1R12B, PPP1R15A, PPP1R15B, PPP1R2, PPP1R3B, PPP2CA, PPP2R1A, PPP2R1B, PPP2R2A, PPP6R3, PRDM2, PRDX2, PRDX4, PRELID1, PREX1, PRKAR1A, PRKCA, PRKDC, PRKRA, PRLR, PRMT1, PRMT2, PRPF38B, PRPF39, PRPF40A, PRPF6, PRPS2, PRR13, PRRC2C, PRXL2A, PSAP, PSENEN, PSMA1, PSMA2, PSMA3, PSMA4, PSMA5, PSMA6, PSMA7, PSMB1, PSMB2, PSMB3, PSMB4, PSMB5, PSMB6, PSMB7, PSMC1, PSMC2, PSMC3, PSMC5, PSMD1, PSMD11, PSMD12, PSMD14, PSMD2, PSMD4, PSMD6, PSMD7, PSMD8, PSMD9, PSME1, PSME2, PSME3, PSME4, PSMF1, PSMG3, PSPH, PSTPIP2, PTAFR, PTBP1, PTCD1, PTEN, PTGES3, PTK6, PTMA, PTP4A1, PTP4A2, PTPN2, PTPRK, PTPRS, PUF60, PUM1, PUM2, PURB, PXMP4, PYURF, QPCTL, QRSL1, RAB10, RAB11A, RAB11FIP1, RAB14, RAB18, RAB1A, RAB1B, RAB21, RAB27A, RAB2A, RAB33B, RAB36, RAB3B, RAB3D, RAB3IP, RAB5A, RAB5B, RAB5C, RAB6A, RAB7A, RAB8A, RABEP1, RABGAP1L, RABGEF1, RABL2A, RAC1, RAD1, RAD21, RAD23A, RAD50, RALY, RAMAC, RAN, RANBP2, RAP1B, RAPH1, RB1CC1, RBBP4, RBBP5, RBBP7, RBIS, RBM17, RBM25, RBM3, RBM34, RBM39, RBM4, RBM43, RBM47, RBM6, RBM8A, RBMS2, RBMX, RBX1, RC3H1, RDH10, REEP3, REEP5, REL, RELL1, RER1, REXO2, RFC2, RFT1, RGPD5, RHBDD2, RHEB, RHOB, RHOBTB3, RHOC, RHOT2, RIN2, RLIM, RMND5A, RNASE4, RNASEK, RNASET2, RNF10, RNF14, RNF141, RNF149, RNF168, RNF181, RNF19A, RNF2, RNF216, RNF222, RNF41, RNF7, RNH1, RNPS1, RO60, ROMO1, RPF1, RPL10, RPL10A, RPL11, RPL12, RPL13, RPL13A, RPL14, RPL15, RPL18A, RPL19, RPL21, RPL22, RPL23, RPL23A, RPL24, RPL26, RPL27, RPL28, RPL3, RPL30, RPL31, RPL32, RPL34, RPL35, RPL35A, RPL36, RPL36AL, RPL37, RPL37A, RPL38, RPL39, RPL4, RPL41, RPL5, RPL6, RPL7, RPL7L1, RPL9, RPLP1, RPLP2, RPN1, RPN2, RPP30, RPS10, RPS11, RPS12, RPS13, RPS14, RPS16, RPS17, RPS18, RPS19, RPS2, RPS20, RPS21, RPS24, RPS25, RPS26, RPS27, RPS27A, RPS27L, RPS28, RPS29, RPS3, RPS3A, RPS4X, RPS5, RPS6, RPS6KA3, RPS7, RPS8, RPS9, RPSA, RRBP1, RREB1, RRP15, RSF1, RSL1D1, RSL24D1, RSRC2, RSU1, RTCA, RTCB, RTF1, RTF2, RTN3, RTN4, RTRAF, RUFY3, RUNDC1, RUNX1, S1PR2, SAMD8, SAP18, SAP30BP, SAR1A, SARNP, SASH1, SAT1, SBDS, SC5D, SCAF11, SCAI, SCAMP1, SCAMP3, SCAND1, SCARB2, SCOC, SCPEP1, SDC4, SDCBP, SDE2, SDF2L1, SDHA, SDHB, SDHC, SDHD, SDR39U1, SEC13, SEC14L2, SEC22B, SEC22C, SEC23B, SEC23IP, SEC31A, SEC61A1, SEC61B, SEC61G, SEC62, SEC63, SEL1L, SEMA3E, SENP5, SEPTIN7, SERBP1, SERF2, SERINC1, SERINC3, SERINC5, SERP1, SERPINA1, SERPINA3, SERPINA5, SET, SF1, SF3A3, SF3B1, SF3B2, SF3B3, SF3B4, SF3B5, SFT2D1, SFXN1, SGCB, SGPL1, SH3BGRL, SH3GLB1, SHC1, SHPK, SIGLEC10, SIN3A, SINHCAF, SIRT5, SIVA1, SIX4, SKA1, SKIC8, SKIL, SKP1, SLC11A2, SLC12A2, SLC12A6, SLC14A2, SLC25A15, SLC25A3, SLC25A39, SLC25A5, SLC30A6, SLC30A7, SLC30A9, SLC31A1, SLC35A3, SLC35E1, SLC35E2B, SLC35E3, SLC35F6, SLC36A2, SLC37A2, SLC38A1, SLC38A2, SLC39A1, SLC39A11, SLC39A6, SLC3A2, SLC44A4, SLC48A1, SLC4A7, SLC50A1, SLC5A5, SLC7A11, SLC7A14, SLC7A8, SLC9A4, SLIRP, SLTM, SLU7, SMAD2, SMAD5, SMARCA5, SMARCB1, SMARCC2, SMARCE1, SMC5, SMDT1, SMG1, SMIM12, SMIM14, SMIM19, SMS, SMU1, SNAP23, SNAP29, SNAPC1, SND1, SNIP1, SNRNP200, SNRNP27, SNRPB, SNRPB2, SNRPC, SNRPD1, SNRPD2, SNRPE, SNRPG, SNRPN, SNTB2, SNURF, SNW1, SNX2, SNX5, SOD1, SOX4, SPAG9, SPATA13, SPATS2, SPATS2L, SPC25, SPCS1, SPCS2, SPCS3, SPDEF, SPDYE1, SPINT1, SPINT2, SPN, SPSB3, SPTLC1, SPTLC2, SPTSSA, SQSTM1, SREK1, SRI, SRP14, SRP19, SRP54, SRP72, SRP9, SRPK2, SRRM1, SRRM2, SRSF1, SRSF10, SRSF11, SRSF2, SRSF3, SRSF5, SRSF6, SRSF7, SSB, SSBP1, SSR1, SSR2, SSR3, SSR4, ST13, STAC2, STARD10, STAT2, STAT3, STAU1, STC2, STEEP1, STK4, STMN1, STMP1, STOM, STOML2, STON2, STRAP, STRN3, STT3A, STX2, SUB1, SUCLG1, SUDS3, SUGP2, SUMO1, SUMO2, SUMO3, SUN1, SUPT16H, SUPT5H, SURF4, SWSAP1, SYAP1, SYF2, SYNCRIP, SYNE2, SYNGR2, SYNJ2BP, SYNRG, SYPL1, TACSTD2, TADA2B, TADA3, TAF7, TAF8, TAF9, TAGLN2, TANGO2, TARDBP, TARS1, TARS2, TATDN3, TAX1BP1, TBC1D15, TBC1D20, TBC1D24, TBCA, TBCB, TBCCD1, TBL1XR1, TBX3, TCEA1, TCEAL4, TCERG1, TCF25, TCIM, TCP1, TCTA, TCTN2, TDG, TECPR1, TECR, TERF1, TES, TFAP2A, TFAP2C, TFDP2, TFG, TGIF1, TGOLN2, THAP5, THEM4, THOC2, THRAP3, TIA1, TIAL1, TIGD1, TIMM10B, TIMM17A, TIMM23, TIMM8B, TIMMDC1, TIMP1, TIPE1, TIPE3, TIPRL, TLCD5, TLE3, TLK1, TM4SF1, TM7SF3, TM9SF2, TMA7, TMBIM4, TMBIM6, TMC5, TMCO1, TMED10, TMED2, TMED3, TMED4, TMED9, TMEM120B, TMEM127, TMEM134, TMEM147, TMEM14A, TMEM14B, TMEM165, TMEM184C, TMEM205, TMEM208, TMEM209, TMEM212, TMEM219, TMEM230, TMEM254, TMEM258, TMEM33, TMEM41B, TMEM50A, TMEM59, TMEM87A, TMEM9, TMEM9B, TMF1, TMSB10, TMSB4X, TMX1, TMX2, TNFRSF12A, TNRC6B, TOB1, TOMM20, TOMM22, TOMM5, TOMM7, TOP1, TOP2B, TOR1AIP2, TOX4, TPD52, TPGS2, TPI1, TPM1, TPM3, TPM4, TPMT, TPR, TPT1, TRA2A, TRA2B, TRAF3IP2, TRAFD1, TRAM1, TRAPPC1, TRAPPC2, TRAPPC3, TRAPPC4, TRAPPC5, TRIM13, TRIM4, TRIM59, TRIM66, TRIOBP, TRIP11, TRMT10B, TRPM7, TRPS1, TSC22D1, TSC22D2, TSC22D3, TSG101, TSN, TSNAX, TSPAN13, TSPAN31, TSTD1, TSTD3P, TTC17, TTC3, TTC39C, TTPAL, TUBA1A, TUBA1B, TUBB, TUBB4B, TUBGCP4, TUFM, TUSC2, TUT7, TVP23B, TVP23C, TXLNA, TXN, TXN2, TXNDC17, TXNL1, U2AF1, U2SURP, UAP1, UBA1, UBA3, UBA52, UBA6, UBAP1, UBAP2L, UBB, UBC, UBE2B, UBE2D2, UBE2D3, UBE2G1, UBE2G2, UBE2I, UBE2L3, UBE2N, UBE2V1, UBE2V2, UBE4A, UBL5, UBN2, UBOX5, UBR2, UBXN2B, UBXN4, UCHL5, UFC1, UFM1, UGDH, UGP2, UGT8, UQCR10, UQCR11, UQCRB, UQCRC1, UQCRC2, UQCRFS1, UQCRH, UQCRQ, USP14, USP16, USP22, USP3, USP33, USP4, USP54, USP9X, UTP23, VAMP2, VAMP8, VAPA, VAV3, VCP, VDAC1, VDAC3, VHL, VMA21, VMP1, VPS13C, VPS26A, VPS26C, VPS33A, VPS35, VPS41, VPS4B, VPS53, VTA1, VTCN1, VTI1B, WAC, WARS1, WASF2, WASL, WBP11, WDR1, WDR17, WDR33, WDR43, WDR45, WDR45B, WDR55, WDR5B, WDR6, WDR75, WDR82, WDR83OS, WEE1, WNK1, WSB1, WTAP, WWC1, WWTR1, XBP1, XIAP, XKR9, XPNPEP3, XPR1, XRCC5, XRCC6, XRN2, YAF2, YBX1, YES1, YIPF5, YIPF6, YME1L1, YPEL5, YTHDC1, YTHDF2, YTHDF3, YWHAB, YWHAE, YWHAQ, YWHAZ, ZBTB43, ZBTB8A, ZC3H11A, ZC3H12D, ZC3H13, ZC3H15, ZC3H4, ZC3H6, ZC3HAV1, ZCCHC4, ZCCHC8, ZCRB1, ZDHHC3, ZFAND5, ZFAND6, ZFP36, ZFP36L1, ZFP36L2, ZFP42, ZFR, ZFX, ZKSCAN1, ZKSCAN3, ZMAT3, ZMPSTE24, ZNF106, ZNF146, ZNF160, ZNF207, ZNF24, ZNF250, ZNF260, ZNF264, ZNF280C, ZNF394, ZNF451, ZNF483, ZNF486, ZNF490, ZNF527, ZNF529, ZNF543, ZNF548, ZNF555, ZNF557, ZNF562, ZNF587, ZNF621, ZNF638, ZNF652, ZNF655, ZNF662, ZNF665, ZNF677, ZNF706, ZNF780B, ZNF793, ZNF805, ZNF814, ZNF829, ZNF835, ZNF850, ZNF91, ZNFX1, ZNG1A, ZNG1B, ZNHIT1, ZRANB2, ZSCAN12, ZSCAN2

Column: mmc5.xlsx-LumB-Table_S4_The_TF-target_pairs_enriched_TF-binding_motifs_for_the_normal_epithelial_cells_and_the_five_molecular_subtypes
Genes (50): AHR, ARNT, ATF3, ATF6, BCLAF1, CREB1, CRX, EGR1, EHF, ELK4, ENO1, ETV6, FOS, FOXJ3, HDAC2, HES1, HMGB3, ID2, IRF1, JUND, KLF6, MAFF, MAX, MYC, NFE2L2, PKNOX1, POLD2, POU5F1, PPARA, RAD21, RBBP5, REL, SHOX, SIX4, SP4, SPIB, STAT1, STAT2, TAF9, TF, TFDP2, UBE2V1, VENTX, YBX1, ZNF117, ZNF160, ZNF526, ZNF554, ZNF669, ZNF91

Column: mmc5.xlsx-LumB-Unnamed_1
Genes (1574): AAK1, AAMP, AARD, AARS2, ABCB5, ABCC9, ABHD11, ABI2, ABL2, ABRACL, ACBD3, ACBD7, ACOX1, ACTB, ACTR3, ADAM17, ADAMTSL2, ADAT1, ADH5, ADIPOR1, AEBP2, AFG2A, AHR, AHSA1, AICDA, AIFM1, AK2, AK3, AKAP9, AKIP1, ALDH1L2, ALDOA, ALG1, ALYREF, AMD1, AMFR, ANAPC11, ANAPC16, ANKRD12, ANKRD16, ANKRD40, ANP32E, ANXA2, ANXA7, AOPEP, AP1G1, AP1S3, AP3S1, AP4E1, API5, APLP2, APOL1, APOL6, APPL1, APRT, AQP6, ARCN1, ARF1, ARF4, ARF6, ARFIP2, ARGLU1, ARHGAP26, ARID1B, ARID2, ARID4B, ARID5B, ARL6IP5, ARMCX3, ARMH3, ARNT, ARPC1B, ARPC3, ARPC4, ARSA, ARSB, ASB11, ASPH, ASTN2, ATCAY, ATF3, ATF6, ATG12, ATM, ATP1B1, ATP1B2, ATP1B4, ATP5F1A, ATP5F1C, ATP5F1E, ATP5IF1, ATP5MC2, ATP5ME, ATP5MK, ATP5PD, ATP5PF, ATP5PO, ATP6AP2, ATP6V0A2, ATP6V0C, ATP6V0E1, ATP6V1A, ATP6V1B2, ATP6V1G1, ATRAID, ATRX, ATXN10, ATXN3, ATXN7, AUP1, AXL, AZIN1, B2M, B3GALNT2, B3GNT6, B4GALT1, BAG1, BAG4, BANF1, BBS5, BCAP31, BCAS2, BCCIP, BCKDHB, BCL2L15, BCLAF1, BIRC3, BLOC1S2, BLOC1S5, BLOC1S6, BMS1, BNIPL, BRD3, BRIP1, BRIX1, BRK1, BTF3L4, BUD31, BZW1, C11orf58, C12orf57, C15orf40, C17orf75, C1QBP, C1orf174, C1orf210, C1orf56, C2orf68, C6orf62, C8orf33, C9orf78, C9orf85, CA5B, CACYBP, CALM1, CALM2, CALU, CAMK1D, CAMLG, CAMTA1, CANX, CAP1, CAPN2, CAPZA2, CAPZB, CARD6, CARD8, CASP8, CBFA2T2, CBX3, CBX5, CC2D1B, CCDC124, CCDC125, CCDC198, CCDC47, CCDC69, CCL22, CCL5, CCNC, CCNI, CCR6, CCT2, CCT6A, CCT7, CCT8, CD164, CD24, CD300LG, CD46, CD63, CD9, CDC123, CDC40, CDC42, CDC42SE1, CDC50A, CDC5L, CDH1, CDH23, CDHR3, CDKAL1, CDV3, CEACAM8, CEPT1, CFAP263, CFLAR, CHCHD2, CHD1, CHMP1B, CHMP2A, CHP1, CHRNB1, CIAO1, CKS2, CLEC7A, CLIC1, CLIC4, CLK1, CLNS1A, CLTC, CLU, CMAS, CMKLR2, CNBP, CNN3, CNOT7, CNP, CNPY2, COA1, COA3, COMMD2, COMMD6, COPA, COPB1, COPE, COPG1, COPS5, CORO2A, COX16, COX18, COX20, COX5B, COX6A1, COX6B1, COX7A2, COX7A2L, COX7C, COX8A, COXFA4, CPNE1, CPSF2, CPSF6, CREB1, CRIM1, CRIPT, CRK, CRKL, CRLF3, CRTAP, CRX, CSAD, CSDE1, CSNK1G1, CTNNA1, CTNNB1, CTNND1, CTSB, CTSC, CTSS, CTTN, CUTA, CWC15, CWC25, CXADR, CXCL2, CXorf38, CYB561D1, CYB5D2, CYB5R3, CYC1, CYCS, CYP1A2, CYP51A1, DAAM1, DAD1, DAP3, DAPP1, DAZAP2, DBI, DBT, DCAF10, DCAF13, DCAF16, DCAF7, DCLRE1C, DCP1A, DCTN5, DDOST, DDX17, DDX18, DDX21, DDX39A, DDX3X, DDX47, DDX5, DDX51, DEGS1, DEK, DENND6A, DENR, DESI1, DFFA, DFFB, DGKE, DHRS3, DHX30, DIP2A, DIPK2B, DIS3, DIS3L, DKC1, DLG5, DMBX1, DNAAF10, DNAJA1, DNAJB1, DNAJB6, DNAJC3, DNAL1, DNM1L, DNTTIP2, DPY30, DPYSL5, DRC8, DSG2, DSTN, DTD2, DYNC1I2, DYNLL1, EAF1, EAPP, EBP, ECH1, ECT2, EDEM1, EEF1A1, EEF1B2, EEF1D, EEF1G, EEF2, EFNA1, EFNA5, EGR1, EHF, EIF1, EIF1AD, EIF1AX, EIF2AK2, EIF2S1, EIF2S2, EIF2S3, EIF3C, EIF3E, EIF3F, EIF3H, EIF3I, EIF3M, EIF4A1, EIF4A3, EIF4B, EIF4EBP1, EIF4EBP2, EIF4G2, EIF5, EIF5AL1, EIF5B, EIF6, ELAPOR1, ELMOD1, EMC4, EMP2, ENO1, ENTPD4, ENY2, EPB41, EPCAM, EPCIP, EPHA10, ERCC1, ERH, ERI1, ETF1, EVI5, EXD1, EXOSC6, EYA3, EZR, F11R, FAM114A1, FAM117B, FAM162A, FAM177A1, FAM76A, FANCD2, FBLIM1, FBXL18, FBXL20, FBXW2, FCF1, FDPS, FEZ1, FGF5, FGFR2, FKBP1A, FKBP2, FKBP5, FKBP9, FLCN, FLG2, FLVCR1, FMN1, FNDC3B, FNIP1, FOXRED2, FTH1, FUBP1, FUT2, FUT6, FYRD1, FZD2, G3BP1, GABARAP, GAPDH, GARRE1, GART, GATA3, GBP4, GDAP2, GDI2, GDPD1, GFPT1, GGA2, GGNBP2, GGPS1, GHITM, GJC1, GK5, GLG1, GLIPR1L2, GLTP, GLUL, GMEB1, GNAI3, GNAL, GNAS, GNB4, GNE, GNG5, GNL3, GNL3L, GNPNAT1, GNS, GOLGA2, GOLGA3, GOLGA4, GOLM2, GOSR1, GP2, GPLD1, GPR155, GPR161, GPR82, GPX1, GPX4, GRB2, GREP1, GRHL2, GRIPAP1, GRM6, GRSF1, GSDMA, GSG1, GTF2E1, GTF2H2C, GTPBP10, GUK1, H1-0, H2AC19, H3-3A, H3-3B, H3-5, H6PD, HAT1, HAUS3, HBS1L, HCAR1, HELZ, HERC4, HERPUD1, HES1, HES2, HIF3A, HIGD1A, HM13, HMGB1, HMGB3, HMGCS1, HMGN1, HMGN2, HMGN3, HNRNPA0, HNRNPA1, HNRNPA2B1, HNRNPA3, HNRNPC, HNRNPD, HNRNPF, HNRNPH1, HNRNPH2, HNRNPH3, HNRNPK, HNRNPL, HNRNPM, HNRNPR, HNRNPU, HOGA1, HP1BP3, HPSE, HSBP1, HSP90AA1, HSP90AB1, HSP90B1, HSPA14, HSPA1A, HSPA1B, HSPA5, HSPA8, HSPD1, HSPE1, HYDIN, HYPK, IAPP, IARS1, ICA1L, ICMT, IDH2, IDI1, IDO1, IFNGR1, IFRD1, IFT54, IKBIP, IL11, IL17RD, ILF2, INIP, INMT, INO80D, INSR, INTS7, IPO9, IRAK4, IRF1, IRF2BPL, IRGQ, ITGB1, ITGB8, IVD, JMJD6, JOSD1, JUND, KATNAL1, KBTBD12, KCMF1, KCNJ11, KCNJ5, KCTD20, KDELR2, KIAA0319L, KIAA1143, KIAA1217, KIAA1614, KIF18B, KIF5B, KIN, KLF6, KLHL24, KLHL28, KPNA2, KPNA4, KPNB1, KRAS, KRT18, KRTCAP2, L1TD1, L2HGDH, LAIR1, LAMTOR3, LAMTOR4, LAPTM4A, LARP4B, LARS1, LDHA, LDHB, LEPR, LEPROT, LILRB3, LIMD1, LIMS1, LIN28A, LIN52, LIN7C, LLPH, LMNA, LMOD3, LMX1B, LONRF2, LPCAT2, LPIN1, LPIN3, LPP, LRATD2, LRPPRC, LRRC47, LRRC58, LRRC59, LRRN4CL, LSG1, LSM14A, LSM3, LSM5, LTF, LY75, LYRM2, LYRM7, LYZ, MACC1, MAFF, MAGEB10, MAGT1, MANSC1, MAP1LC3C, MAP3K13, MAP3K9, MAPK1IP1L, MARCHF2, MARCHF6, MARCKS, MARVELD3, MATR3, MAX, MCCC2, MCF2L2, MCFD2, MCL1, MCTS1, MCUR1, MDH1, MDH2, MDM2, MDM4, ME2, MEAF6, MEAK7, MED18, MED6, MEFV, MESD, METTL16, METTL21A, METTL2A, METTL2B, METTL6, MFSD11, MGST1, MICOS10, MIDEAS, MIER1, MIF, MKLN1, MLANA, MLF2, MMADHC, MMS22L, MOB1B, MOB3A, MOB4, MOCS3, MORF4L1, MORF4L2, MPC2, MPL, MPZL1, MRI1, MRO, MRPL13, MRPL15, MRPL20, MRPL22, MRPL42, MRPL44, MRPL49, MRPL51, MRPL55, MRPS10, MRPS14, MRPS15, MRPS16, MRPS18C, MRPS21, MRPS35, MTA2, MTDH, MTF1, MTFMT, MTG2, MTMR12, MTPAP, MTRFR, MTX3, MYADM, MYC, MYL6, MYLK3, MYO10, MYO6, NAA15, NAA16, NAA20, NAA40, NAA50, NACA, NAE1, NAIF1, NANS, NAP1L1, NBPF1, NBPF10, NCBP1, NCOA7, NCOR1, NDUFA1, NDUFA12, NDUFA5, NDUFA6, NDUFAB1, NDUFAF7, NDUFB4, NDUFB6, NDUFB9, NDUFC1, NDUFC2, NDUFS2, NDUFS5, NDUFS8, NDUFV1, NEDD8, NEK2, NEK8, NFAT5, NFATC3, NFE2L2, NFIA, NFIB, NFKBIA, NHP2, NICN1, NLN, NLRC3, NLRP12, NLRP8, NME1, NME2, NME6, NOL9, NOM1, NONO, NOP10, NOP56, NOP58, NPTXR, NR6A1, NRXN3, NT5C2, NT5DC3, NUAK2, NUBPL, NUCB2, NUCKS1, NUCLEOLIN, NUDC, NUDT19, NUDT5, NUP43, NUP62, NUTF2, NWD1, NXN, NYAP2, OAZ1, OCLN, OGDH, OGFOD3, OGT, OLA1, OLFML2A, OPA3, OPHN1, OPTN, ORAI2, ORC4, OSBPL2, OSMR, OST4, OSTC, OTUD3, P2RY2, PA2G4, PABPC1, PAFAH1B2, PAFAH2, PAG1, PAICS, PAIP1, PAIP2, PAK1IP1, PAN3, PAPLN, PAPOLG, PAPSS1, PARD6B, PARP14, PCBP1, PCDH11X, PCDH11Y, PCDHA9, PCDHB9, PCGF5, PCMTD2, PCNA, PDAP1, PDCD4, PDCD6, PDCD7, PDE12, PDE6A, PDIA3, PDIA6, PDK3, PDP2, PDXK, PER2, PET100, PEX2, PEX26, PFDN2, PFDN5, PFN1, PGAM5, PGCKA1, PGGT1B, PGK1, PGM2L1, PHACTR2, PHACTR4, PHAX, PHB1, PHC3, PHIP, PHLDA1, PIGR, PIGW, PIK3C2A, PIK3CD, PIKFYVE, PIM2, PIN1, PKNOX1, PLEKHA2, PLEKHA5, PLEKHG2, PLEKHM3, PLIN3, PMAIP1, PNN, PNO1, PNPO, PNPT1, POGLUT3, POGZ, POLD4, POLH, POLR1G, POLR2E, POLR2F, POLR2G, POMP, POPDC1, POU2AF1, POU5F1, PPA2, PPARD, PPEF2, PPFIBP1, PPIA, PPID, PPM1B, PPM1D, PPM1K, PPP1CB, PPP1R15B, PPP1R3B, PPP1R9A, PPP6R3, PRDX3, PRDX4, PRDX6, PRELID2, PRELP, PRKAR1A, PRKDC, PRKX, PRMT1, PRP4K, PRPF40A, PRPS2, PRR11, PRR13, PRR23C, PRRC2C, PRRG4, PRXL2A, PSIP1, PSMA1, PSMA2, PSMA3, PSMA4, PSMA5, PSMA6, PSMB1, PSMB2, PSMB3, PSMB4, PSMB5, PSMB7, PSMC1, PSMC3, PSMD11, PSMD12, PSMD14, PSMD4, PSMD8, PSME1, PSME2, PSME4, PSMG3, PSPH, PSTPIP2, PTAFR, PTBP2, PTCHD4, PTGES3, PTGIS, PTP4A1, PTPN14, PTPN2, PTPRS, PUM1, PURB, PWP1, PXMP4, PYURF, QRICH1, QRSL1, R3HDM2, RAB10, RAB11A, RAB11FIP1, RAB12, RAB18, RAB1A, RAB22A, RAB27A, RAB2A, RAB2B, RAB33B, RAB36, RAB3B, RAB42, RAB5B, RAB5C, RAB6A, RAB7A, RAB9A, RABGAP1L, RAC1, RAD1, RAD21, RAD23A, RAMAC, RAN, RANBP1, RAP1B, RAP2B, RASGRP4, RASSF3, RB1CC1, RBBP4, RBBP5, RBBP7, RBIS, RBL1, RBM25, RBM3, RBM34, RBM39, RBM4, RBM41, RBM43, RBM48, RBM6, RBM8A, RBMS2, RDX, REEP3, REL, RELL1, RFC2, RFT1, RHD, RHEB, RHOA, RIN2, RINL, RIOK3, RIT1, RLIM, RNF122, RNF14, RNF141, RNF144B, RNF149, RNF168, RNF181, RNF216, RNF222, RNF41, RNF7, ROMO1, RPL10, RPL11, RPL12, RPL13, RPL13A, RPL14, RPL15, RPL17, RPL18, RPL18A, RPL19, RPL21, RPL22, RPL23, RPL23A, RPL26, RPL27, RPL3, RPL30, RPL31, RPL32, RPL34, RPL35, RPL36AL, RPL37, RPL37A, RPL38, RPL4, RPL5, RPL6, RPL7, RPL7L1, RPL8, RPL9, RPLP0, RPLP1, RPLP2, RPN2, RPP14, RPS10, RPS12, RPS13, RPS14, RPS15, RPS16, RPS17, RPS19, RPS2, RPS20, RPS21, RPS23, RPS24, RPS25, RPS26, RPS27, RPS27A, RPS27L, RPS29, RPS3A, RPS5, RPS6KA6, RPS7, RPS8, RPSA, RRM2, RRP15, RRP7A, RSL1D1, RSL24D1, RSRC2, RSU1, RTCA, RTCB, RTF1, RTL10, RTN3, RTN4, RTRAF, RUFY3, RUNDC1, S100A11, S100A6, S1PR2, SAA1, SAMD12, SAP30BP, SAR1A, SAR1B, SASH1, SAT1, SC5D, SCAF11, SCAI, SCAMP1, SCAMP3, SCAMP4, SDE2, SDHB, SDHD, SEC14L4, SEC22B, SEC22C, SEC31A, SEC61B, SEC61G, SEC62, SEC63, SEL1L, SEMA3E, SEMA4F, SENP5, SEPTIN7, SERBP1, SERF2, SERP1, SET, SETD5, SF3A3, SF3B1, SF3B2, SF3B3, SFT2D1, SFXN1, SGCB, SGPL1, SGSM1, SGTB, SH2B3, SH3GLB1, SHISA9, SINHCAF, SIX4, SKA1, SKA2, SKIL, SKP1, SKP2, SLC11A2, SLC12A6, SLC14A2, SLC16A1, SLC16A4, SLC24A4, SLC25A15, SLC25A3, SLC25A34, SLC25A51, SLC2A6, SLC30A6, SLC30A7, SLC31A1, SLC35A3, SLC35E1, SLC35E2B, SLC35F1, SLC35F6, SLC38A1, SLC39A11, SLC39A6, SLC3A2, SLC48A1, SLC50A1, SLC5A5, SLC7A11, SLC7A14, SLC9A4, SLIRP, SLU7, SMAD5, SMARCA4, SMARCA5, SMARCE1, SMC5, SMG1, SMIM12, SMIM14, SMIM17, SMS, SMU1, SMURF2, SMYD4, SNAP29, SNIP1, SNRNP40, SNRPB, SNRPD1, SNRPD2, SNRPE, SNRPG, SNTB2, SNW1, SNX22, SNX27, SOD2, SOX11, SOX4, SP100, SP3, SP4, SPAG9, SPARC, SPAST, SPATA13, SPATS2, SPATS2L, SPC25, SPCS3, SPIB, SPINT2, SPOP, SPRYD4, SPTLC1, SPTLC2, SRD5A3, SREK1IP1, SRGAP1, SRGAP2C, SRP14, SRP9, SRPRB, SRRM1, SRSF1, SRSF10, SRSF2, SRSF3, SRSF6, SRSF9, SS18, SSB, SSBP1, SSR1, SSR2, SSR3, SSR4, ST8SIA1, ST8SIA4, STAT1, STAT2, STAT3, STAU1, STEEP1, STK17B, STK4, STMN1, STRAP, STRIP2, STRN3, STT3A, SUB1, SUCLG2, SUGP2, SUMO1, SUMO2, SYAP1, SYDE2, SYF2, SYNC, SYNCRIP, SYNJ2BP, SYNRG, SYT13, TADA2B, TAF1D, TAF8, TAF9, TAGLN2, TALDO1, TANGO2, TANK, TARDBP, TARS2, TATDN3, TAX1BP1, TBC1D15, TBC1D24, TBCCD1, TBL1XR1, TCERG1, TCIM, TCP1, TCTA, TECR, TEP1, TERF2, TES, TFAP2C, TFDP2, TFG, THAP5, THAP6, THBS1, THOC2, TIMM10B, TIMM17A, TIMM23, TIMM8B, TIPE1, TIPRL, TLCD4, TLCD5, TLE3, TLK1, TM7SF3, TM9SF2, TMA7, TMC5, TMCO1, TMED10, TMED2, TMEM120B, TMEM123, TMEM127, TMEM147, TMEM181, TMEM209, TMEM212, TMEM213, TMEM230, TMEM258, TMEM33, TMEM41A, TMEM41B, TMEM50A, TMEM9, TMPO, TMSB4X, TMX1, TNFAIP2, TNFRSF9, TNFSF14, TNPO2, TNRC6B, TOB1, TOMM22, TOMM5, TOMM7, TOP3A, TOR1AIP1, TOR1AIP2, TOR4A, TOX4, TPI1, TPM1, TPM3, TPM4, TPMT, TPP2, TPR, TPT1, TRA2A, TRAF6, TRAM1, TRAPPC2, TRAPPC3, TRIM5, TRIM59, TRIM66, TRIP13, TRMT10B, TRMT9B, TRPM7, TRPS1, TRPV1, TSC22D1, TSC22D2, TSNAX, TSPAN14, TSR1, TSTD3P, TTC3, TTC39C, TTPAL, TUBA1C, TUBB, TUBD1, TUBGCP4, TUFT1, TVP23C, TXN, TXNDC17, U2AF1, U2SURP, UAP1, UBA52, UBA6, UBAP1, UBAP2L, UBB, UBC, UBE2B, UBE2D3, UBE2G1, UBE2G2, UBE2L3, UBE2L6, UBE2V1, UBE2V2, UBE4A, UBIAD1, UBL5, UBN2, UBOX5, UBR2, UBXN2B, UBXN4, UCHL3, UFC1, UGDH, UGGT1, UGP2, UGT8, UPF2, UQCR10, UQCR11, UQCRB, UQCRC1, UQCRFS1, UQCRH, UQCRQ, USP22, USP3, USP33, USP4, USP9X, UTP23, UTP6, VAMP8, VAPA, VCP, VDAC3, VHL, VMP1, VPS33A, VPS35, VPS53, VSIG1, VTA1, WDR17, WDR43, WDR45, WDR55, WDR74, WDR76, WDR82, WEE1, WNK1, WNT7B, WSB2, WTAP, XAF1, XIAP, XPR1, XRCC2, XRCC6, XRRA1, YBX1, YES1, YME1L1, YPEL1, YPEL5, YTHDF2, YTHDF3, YWHAB, YWHAE, YWHAQ, YWHAZ, ZBTB3, ZBTB43, ZBTB8A, ZC3H12D, ZC3H15, ZC3H4, ZC3H6, ZFAND5, ZFAND6, ZFP14, ZFP30, ZFP36L1, ZFP42, ZFX, ZHX3, ZKSCAN1, ZKSCAN3, ZMAT3, ZNF117, ZNF124, ZNF22, ZNF234, ZNF250, ZNF260, ZNF264, ZNF276, ZNF280C, ZNF333, ZNF347, ZNF394, ZNF451, ZNF490, ZNF526, ZNF529, ZNF543, ZNF548, ZNF549, ZNF555, ZNF562, ZNF587, ZNF621, ZNF652, ZNF655, ZNF706, ZNF765, ZNF772, ZNF780B, ZNF793, ZNF805, ZNF814, ZNF829, ZNF841, ZNRF3, ZSCAN12, ZSCAN22, ZSCAN29, ZSWIM7, ZXDC
